Source: Rummagene, which extracts columns of genes from supplementary tables. Genes are given as human symbols even where the study used another organism, and not in the table's order.

Genes (10): STAT3, EIF2AK3, JAK2, ERN1, BCL2, IL1B, NLRP3, HSPA5, IL6, FOXO1
Column: IJBMS-27-603.nxml-Table_1-Gene

Paper: PMC11017849
